Paper: PMC11624585
Gene lists read by software from the paper's tables and supplementary files (Rummagene). Names were converted to human gene symbols, whatever the organism studied; row order is not kept.

Column: jamanetwopen-e2449441-s001.pdf-19-Genes
Genes (8): CYP2B6, CYP2C19, CYP2C9, CYP2D6, CYP3A5, DPYD, F5, HLA-B

Column: jamanetwopen-e2449441-s001.pdf-20-NUDT15
Genes (5): NUDT15, SLCO1B1, TPMT, UGT1A1, VKORC1
